Gene lists read by software from the paper's tables and supplementary files (Rummagene). Names were converted to human gene symbols, whatever the organism studied; row order is not kept.

Genes (19): ATP2B1, ACVR1B, BEST1, ADRM1, BST2, AQP9, BDKRB1, ADORA2B, C3AR1, ADM, ABI1, AXL, ATP2A2, BTG2, ADGRE1, AHR, ATP2C1, ACVR2A, APLNR
Column: 12974_2025_3589_MOESM1_ESM.docx-2-ABCA1

Genes (19): CHST2, CCL22, CD55, CCL5, CCRL2, CD82, CD69, CDKN1A, CCL20, CCR7, CD48, CCL24, CCL7, CCL17, CD40, CCL2, CD70, CALCRL, CD14
Column: 12974_2025_3589_MOESM1_ESM.docx-2-C5AR1

Genes (19): CSF3, DCBLD2, EBI3, CYBB, EIF2AK2, CXCL6, CXCR6, CSF1, CXCL11, EREG, CXCL8, F3, EDN1, CX3CL1, CSF3R, CMKLR1, CXCL9, CXCL10, EMP3
Column: 12974_2025_3589_MOESM1_ESM.docx-2-CLEC5A

Genes (19): GNAI3, GNA15, IFITM1, HIF1A, HRH1, HAS2, ICAM4, ICOSLG, HPN, FPR1, GPR132, GABBR1, GP1BA, GCH1, HBEGF, GPC3, FZD5, GPR183, ICAM1
Column: 12974_2025_3589_MOESM1_ESM.docx-2-FFAR2

Genes (19): IL7R, IL18RAP, IL2RB, IL1A, IL6, IFNGR2, IL1B, IL10, IL15, IL10RA, IL4R, IL12B, IL1R1, IL15RA, IRAK2, IL18, INHBA, IRF1, IL18R1
Column: 12974_2025_3589_MOESM1_ESM.docx-2-IFNAR1

Genes (19): ITGB3, LPAR1, KCNJ2, ITGA5, MARCO, KCNMB2, KLF6, LAMP3, ITGB8, MEFV, KIF1B, LCP2, LIF, LCK, LYN, LDLR, LTA, LY6E, KCNA3
Column: 12974_2025_3589_MOESM1_ESM.docx-2-IRF7

Genes (19): NMUR1, OSMR, NOD2, NLRP3, NPFFR2, NFKB1, MXD1, NAMPT, MYC, OSM, MMP14, NMI, NDP, OLR1, MSR1, NFKBIA, OPRK1, P2RX4, MET
Column: 12974_2025_3589_MOESM1_ESM.docx-2-MEP1A

Genes (19): PCDH7, PTGER2, RASGRP1, PROK2, PDE4B, PSEN1, PVR, RGS1, PTAFR, RGS16, P2RY2, PIK3R5, PDPN, PTGIR, PLAUR, PTPRE, PTGER4, RAF1, RELA
Column: 12974_2025_3589_MOESM1_ESM.docx-2-P2RX7

Genes (19): SLC31A1, ROS1, SLC1A2, SLC28A2, RIPK2, SLC31A2, SLC11A2, SERPINE1, RTP4, SCARF1, SCN1B, SEMA4D, RNF144B, SELE, SGMS2, SELL, SELENOS, SLC4A4, SLAMF1
Column: 12974_2025_3589_MOESM1_ESM.docx-2-RHOG

Genes (19): SRI, SPHK1, TNFSF10, TPBG, TNFAIP6, TLR3, TNFSF15, TACR1, TNFRSF9, TLR2, VIP, SLC7A2, TNFSF9, TLR1, STAB1, TACR3, TNFRSF1B, TIMP1, TAPBP
Column: 12974_2025_3589_MOESM1_ESM.docx-2-SLC7A1

Paper: PMC12590780
